Paper: PMC3781997
Source: Rummagene, which extracts columns of genes from supplementary tables. Genes are given as human symbols even where the study used another organism, and not in the table's order.

Column: BMRI2013-976816.nxml--Gene
Caption: grades, or stages of breast tumors were selected by looking at the ONCOMINE dataset (**Table 2**)  Evaluation of breast cell surface overexpressed genes according to ONCOMINE studies of grade, stage, and prognosis in breast tumorsGrade1BittnerSQLECNOT1TMEM132APTDSS1RPN2SLC2A1GPR172AMMP15UNC93B1C6orf129NRMSLC10A3CD72TNFRSF12AIFI6BRI3SCARB1PERLD1TRPV2ORMDL3C19orf28PAQR4TM9SF1MMP14PTPRUTMEM109P2RY11UPK1ACADM4TYROBPFXYD5SPINT2SYNGR2TMPRSS4ORAI1ZDHHC12SDC4SDC3TMEM184BTOR1AIP2TMEM147TMED3TREM2SLC15A3VSIG4ANKHATP13A2DEGS2TNFRSF19TMEM134
Genes (76): ATP13A2, FZD3, SQLE, CNOT1, NPFFR2, TP53I13, ZDHHC12, CD72, FXYD5, TNFRSF19, SLC52A2, TRPV2, TMEM132A, SLC2A1, NRM, SLC15A3, TMEM184B, SPTSSB, IFI6, SERINC2, UPK1A, REEP6, SLC1A4, SPINT2, LRRC26, CACFD1, NINJ1, SLC10A3, TYROBP, SDC3, RPN2, ORAI1, ORMDL3, P2RY11, TMEM134, TMEM205, TMPRSS4, SMPD2, C5AR2, PTPRU, TMED3, PAQR4, CCDC167, TMEM109, LAMP5, MMP15, MFSD12, TOR1AIP2, VSIG4, RNF167, BRI3, PTPRA, MMP14, TM9SF1, DEGS2, TMEM147, CADM4, PTDSS1, HM13, CD300LF, ANKH, ITGAL, SCARB1, PYCARD, SDC4, CYB561D1, TREM2, UNC93B1, TMBIM6, PRPH2, CMTM3, TSPAN1, PGAP3, TNFRSF12A, SYNGR2, PSENEN

Column: BMRI2013-976816.nxml--Unnamed_0
Genes (50): SDC3, FXYD5, TMEM184B, IFI6, PTDSS1, SLC52A2, MFSD12, ATP13A2, PTPRU, SCARB1, PGAP3, TYROBP, SLC2A1, TMEM134, P2RY11, TM9SF1, PAQR4, SLC15A3, UNC93B1, TNFRSF12A, CADM4, TMED3, TOR1AIP2, MMP14, BRI3, CCDC167, RPN2, DEGS2, SLC10A3, TMPRSS4, SQLE, MMP15, CNOT1, ZDHHC12, NRM, TMEM109, TNFRSF19, VSIG4, ANKH, ORMDL3, TREM2, SPINT2, TRPV2, ORAI1, TMEM147, TMEM132A, SYNGR2, SDC4, CD72, UPK1A
